Gene lists read by software from the paper's tables and supplementary files (Rummagene). Names were converted to human gene symbols, whatever the organism studied; row order is not kept.

Genes (44): ABCC8, ABO, C6orf15, CALCOCO2, CCHCR1, CLIC1, COBLL1, EHMT2, GCKR, GIP, GPN1, HLA-B, HLA-C, HLA-DOB, HLA-DQA1, HSPA1L, IER3, KCNJ11, LY6G5C, MACF1, MAN2A2, MANSC4, MCCD1, MICA, MICB, MUC22, NFKBIL1, P2RX7, PAM, PEAK1, PPARG, PPIP5K2, PPT2, PRC1, PRRC2A, REP15, SLC30A8, SLC5A6, SPATA31H1, TCF19, THADA, VPS33B, VWA7, WFS1
Column: 41467_2017_2380_MOESM10_ESM.xlsx-Suppl_Data7-Unnamed_33
Caption: corresponding credible sets using the Variant Effector Predictor (VEP) for coding variants13 (Supplementary Data **7**)  Supplementary Data 7

Genes (5): ABO, AGTR2, CAMKK2, EHMT2, NEUROG3
Column: 41467_2017_Article_2380.nxml--Unnamed_0

Genes (76): ADAMTS9, ADCY5, ANK1, ANKRD55, AP3S2, ARL15, BCAR1, BCL11A, BCL2, CCND2, CDKAL1, CENPW, CILP2, DGKB, DNER, DUSP8, FAF1, FTO, GCC1, GCK, GCKR, GIPR, GLIS3, GPSM1, GRK5, HLA-C, HMG20A, HMGA2, HNF4A, IGF2BP2, IRS1, JAZF1, KCNJ11, KCNK16, KLF14, KLHL42, LAMA1, LPP, MACF1, MAEA, MC4R, MPHOSPH9, MTMR3, MTNR1B, NOTCH2, PAM, PEPD, PPARG, PRC1, PROX1, PSMD6, PTPRD, RASGRP1, RBMS1, RND3, SDHAF4, SGCG, SLC30A8, SPRY2, SRR, ST6GAL1, TCF7L2, THADA, TLE1, TLE4, TMEM154, TMEM163, TP53INP1, UBE2E2, VEGFA, VPS26A, WFS1, ZBED3, ZFAND3, ZFAND6, ZMIZ1
Column: 41467_2017_2380_MOESM7_ESM.xlsx-Suppl_Data4-Unnamed_1
Caption: were highly consistent with those reported previously (ρ = 0.92, p = 1 × 10−2**4**)  Supplementary Data 4

Paper: PMC5778074
